Source: Rummagene, which extracts columns of genes from supplementary tables. Genes are given as human symbols even where the study used another organism, and not in the table's order.

Genes (10): NOS3, AGT, CNP, GAPDH, SLC12A3, NPPB, SLC9A3, EDN1, SLC12A1, NPPA
Column: srep12480.pdf-1-Gene

Paper: PMC4513566
